Paper: PMC12341992
Gene lists read by software from the paper's tables and supplementary files (Rummagene). Names were converted to human gene symbols, whatever the organism studied; row order is not kept.

Column: fsysb-04-1460369.nxml-TABLE_4-Linear_model
Genes (9): SNRNP40, WDR70, DNAJB1, PPIH, NOD2, GPR85, CYP4F2, PHYKPL, MEGF9

Column: fsysb-04-1460369.nxml-TABLE_4-Shallow_ReLU_neural_network
Genes (10): REG1A, DGCR6, NDRG1, GPRC5D, NUDT22, COX20, SMARCB1, BRCA2, GRM2, KIF1C

Column: fsysb-04-1460369.nxml-TABLE_4-Deep_ReLU_neural_network_1
Genes (9): COX20, NUDT22, GRM2, GPRC5D, SMARCB1, NDRG1, DGCR6, BRCA2, KIF1C

Column: fsysb-04-1460369.nxml-TABLE_4-Deep_ReLU_neural_network_2
Genes (9): KIF1C, NUDT22, COX20, GPRC5D, KLF13, DGCR6, OR4A5, GRM2, NDRG1
